Paper: PMC7224299
Gene lists read by software from the paper's tables and supplementary files (Rummagene). Names were converted to human gene symbols, whatever the organism studied; row order is not kept.

Column: 41418_2019_Article_324.nxml--Genes
Caption: GAPDHIFI6IFIM1IFIM3IFIT1IFIT2IFIT5IFIH1ISG15OAS3ZIKV prMZIKV EZIKV NS5TLR3
Genes (9): OAS3 ISG15 TLR3 IFIT1 IFIT2 IFIT5 IFIH1 GAPDH IFI6
